Source: Rummagene, which extracts columns of genes from supplementary tables. Genes are given as human symbols even where the study used another organism, and not in the table's order.

Genes (645): ABCB10 ABCB4 ABCB6 ABCC4 ABCE1 ABHD17B ABHD5 ACOX1 ACP3 ACP6 ACSL6 ACVR2B ADA ADAM23 ADAM9 ADD2 ADGRA3 AFF3 AGO2 AGO4 AGPAT5 AKAP12 AKR1C3 ALAS2 ALDH5A1 ALDH9A1 AMMECR1 AMPD3 ANK1 ANKRD9 ANO10 AP2S1 APBB2 APOC1 APOLD1 AQP1 ARF4 ARHGAP24 ARHGAP25 ARHGAP42 ARHGEF12 ARID5B ARMC8 ARPP21 ASXL1 ATP1B1 ATP8B1 ATXN1 AUTS2 B3GALT6 BACH2 BARD1 BCAT1 BCL11A BCL7A BEND4 BEST3 BEX1 BEX5 BID BLNK BLTP1 BMP2K BMP3 BMX BNIP3L BPGM BROX BTBD3 BZW2 CA3 CA8 CAMK2D CAMK4 CAPN3 CAPSL CASP2 CBX5 CCDC112 CCDC125 CCDC167 CCDC191 CCDC28B CCDC34 CCDC50 CCDC81 CCNA1 CCNB1 CCRL2 CD101 CD109 CD163 CD180 CD19 CD22 CD2AP CD33 CD72 CD79A CD79B CD81 CD86 CDADC1 CDC14B CDC27 CDCA2 CDH1 CDHR3 CEACAM1 CEACAM3 CENPN CEP55 CHAC2 CHD9 CHI3L2 CHMP1B CISD2 CLEC12A CLEC2D CLEC4A CLEC4E CLEC5A CLMB CLTCL1 CMTM4 CMTM8 CNRIP1 COL11A2 COL4A3 COQ3 CORO2A CPD CPOX CPPED1 CR2 CRACDL CRB1 CRIM1 CRISP2 CRISPLD2 CSGALNACT2 CSRP2 CTPS1 CTSB CTSE CTSL CUL1 CXCL1 CXCL12 CXCL6 CXCR1 CXXC5 CYB5A CYBRD1 CYP51A1 CYTL1 DAB2 DAPK2 DCAF1 DCN DDI2 DEPP1 DHRS12 DIPK1A DIPK1B DLC1 DNAH10 DNAJB4 DNAJC6 DNASE1L3 DNMT3A DNMT3B DNTT DOCK5 DRC8 DTWD1 DTX1 DUSP1 DYRK2 DZIP3 E2F5 EBF1 ECT2 EIF1 EIF5B ELOVL6 ENTPD1 EPCAM EPHA4 EPOR ERAP2 ERG ERMAP F11R F2RL1 FAABTP FABP5 FAIM FAM117B FAM13A FAM174A FAM217B FAM3C FAS FCAR FCMR FCRL1 FCRLA FECH FGD4 FHDC1 FMNL2 FNIP2 FOXO1 FRMD4A FTH1 FUT7 FUT8 FZD5 GABARAPL1 GALC GALNT5 GAS2L3 GAS7 GCLC GCNT2 GCSAM GDAP1 GEMIN5 GINS1 GLDC GLT1D1 GNAI1 GNG7 GNPNAT1 GP5 GPALPP1 GPM6A GPNMB GPR157 GPR18 GPX3 GRAP GSDME GSPT2 H2BC12 HAL HDAC9 HEMGN HIVEP2 HMCES HMHB1 HMMR HNRNPLL HOMER1 HOXA9 HPGD HRK HS3ST1 HSPD1 HTRA3 ID3 IDS IER3 IFNLR1 IFT22 IFT38 IGF2BP3 IGL IGLL1 IKZF2 IL13RA1 INHBA INKA2 IPO7 IRF4 IRS1 ISCA1 ITGA9 IVNS1ABP JAZF1 JDP2 KAT2B KCNH2 KDM5A KIAA0040 KIAA1586 KIF14 KIF1B KIF21A KIF23 KIF26A KLF5 KLHL14 KMO LAMP2 LAMP5 LARP4 LDLRAD4 LEF1 LEPR LGALSL LIG4 LIMD1 LIN7A LITAF LONRF3 LRP11 LRP8 LRRC4 LRRC8A LRRC8C LRRN3 LSM5 LTB4R LTBP1 LUC7L2 LUM LYRM7 LZTFL1 MACROD2 MAD2L1 MAF MAFF MAGEH1 MCM10 MCOLN1 MCTP2 MCU ME1 MEGF6 MEST MFHAS1 MINDY1 MINPP1 MIX23 MLLT11 MMAA MND1 MOB3B MPPED2 MREG MRPL19 MS4A1 MSANTD2 MSI2 MTA3 MTF2 MTHFD2L MTMR1 MTMR2 MTSS1 MXD1 MYEF2 MYH10 MYL6B MYO5A N4BP2 NADK2 NAF1 NAP1L2 NAP1L5 NAPEPLD NCAPG NCEH1 NCF2 NCKAP1L NCOA3 NEO1 NFIA NIBAN3 NIP7 NME8 NMNAT3 NMU NOP14 NPL NR3C2 NREP OLR1 OPA1 OPN3 P2RX5 P4HA2 PACC1 PADI4 PAG1 PAICS PAPSS2 PARP1 PARP8 PARPBP PAWR PAX5 PBX1 PCDH9 PCGF5 PCNX1 PCOLCE2 PDE4D PDE4DIP PDZD8 PDZK1IP1 PECR PEG10 PFKFB2 PFKM PGM2L1 PGRMC2 PHACTR1 PHGDH PI3 PIR PIWIL4 PKIA PKIG PKP4 PLBD1 PLD1 PLEKHA2 PLEKHA5 PLEKHG1 PLRG1 PMEPA1 POLE2 POLR1F POU2AF1 POU4F1 PPEF1 PPIF PPIL1 PPP1R12B PPP1R14A PPP2R3B PRICKLE1 PRKCE PRNP PRPF18 PRXL2A PSAT1 PSEN1 PSMD5 PSMG4 PTAFR PTH2R PTPN12 PTPRD PTPRK PTX3 PUS7 PXDN QKI QRSL1 RAB30 RAB34 RAB6B RADX RAG1 RAG2 RALGPS2 RAPGEF5 RASD1 RASGRP1 RBBP4 REPS2 REXO2 RFESD RFX7 RGL1 RHAG RHD RHOBTB1 RILPL2 RIMS3 RNF14 RNF144B RNGTT ROPN1L ROR1 RORA RPL23 RPL39L RPP40 RRAS2 RRM1 RSBN1 RUBCNL SBNO1 SCHIP1 SCN3A SDC1 SEC14L4 SEL1L SELENOP SEPHS1 SERHL2 SERPINE2 SETBP1 SETMAR SGO1 SH3BP4 SH3BP5 SINHCAF SIPA1L1 SIRPD SIT1 SKP1 SLC11A2 SLC16A3 SLC22A16 SLC22A23 SLC25A15 SLC25A21 SLC2A1 SLC30A1 SLC35D1 SLC5A3 SLC7A1 SLC7A3 SMAD1 SMC4 SMIM14 SNX11 SNX25 SNX5 SORBS1 SORT1 SOX4 SOX6 SPAG16 SPIB SPTA1 SPTBN1 SRSF3 SRXN1 SSBP2 ST6GALNAC2 STAP1 STAT4 STK17B STK39 STMN1 STRBP STX3 SUPT4H1 SYNE1 SYTL4 TAF4B TAFA2 TBC1D8B TCEA1 TCF3 TCF4 TCL1A TCL1B TESPA1 TEX2 TFDP1 TFDP2 TFF3 TFR2 TFRC TGOLN2 THBS1 TIFA TLCD4 TLR10 TMA16 TMCC1 TMCC3 TMEM167B TMEM184B TMEM243 TMEM263 TMEM45A TMPRSS15 TMSB15B TMTC1 TMX4 TNF TNFRSF21 TNFSF8 TP53INP2 TPD52 TRAM1 TRAPPC13 TREM1 TRIB2 TRIM10 TRIM32 TRIM39 TSC22D3 TSEN34 TSPAN17 TSPO2 TSPYL5 TTC32 TTC7A TTN TUBB6 TUBG1 TUFT1 UBAC1 UBC UBE2E2 UBE3A UROD USP10 USP13 USP15 VAMP3 VCAM1 VEGFA VPREB1 VPREB3 WASF1 WDFY3 WDHD1 WIPF2 WLS WRN YES1 YIPF6 YPEL1 YPEL4 ZBTB10 ZBTB43 ZBTB8A ZDHHC23 ZFAND5 ZFTA ZFYVE21 ZHX2 ZNF185 ZNF232 ZNF264 ZNF304 ZNF451 ZNF516 ZNF551 ZNF577 ZNF711 ZNF805 ZNF827 ZNF92
Column: 1471-2164-14-547-S1.xls-Table_S2-Age_Genes-Unnamed_2
Caption: sets were then combined to form a study group of 87 individuals ranging from 0.**2**  Additional file 1: Table S1Library of gene expression datasets from normal children with age annotation collated from the NCBI Gene expression Omnibus (GEO) and EBI Arrayexpress databases. Table S2: Genes with age related expression in main data set. 927 Affymetrix probesets identified by ANOVA (q < 0.1). Three groups defined by hierarchical clustering, ≤6 years of age [infancy, early childhood group (408 probes)]; >6 to ≤17 years of age [late childhood, puberty group (252 probes)]; and >17 to <30 years of age [adulthood (267 probes)]. Ranked by q value. Table S3: Enriched KEGG pathways associated with age-related gene expression controlled against the background of the human genome. Table S4: Genes previously identified in genome wide association studies (GWAS) that also have age-related expression in humans. GWAS data from the Catalogue of Published Genome-Wide Association Studies at the National Human Genome Institute (Hindorff et al. 2009). Table S5: Gene expression associated essential biological pathways defined by network analysis. Table S6: Replication of gene expression associated essential biological pathways defined by network analysis in peripheral blood mononuclear cell (PBMC) gene expression data. Table S7: Overlap of gene expression associated essential biological pathways defined by network analysis between different human tissues. Age-related gene expression was identified in five different human tissues, bone marrow, quadriceps muscle, peripheral blood mononuclear cells, temporal lobe brain and conjunctival epithelia (ANOVA, p < 0.05). Overlap of these gene sets was examined (Additional file 2: Figure S8) and a set of genes where age related expression occurred in at least three of the five tissues was identified (n = 68)  Click here for file

Genes (143): ABCC4 AFF3 ANK1 APOC1 ARHGAP24 ARID5B ARPP21 ATP1B1 ATP8B1 ATXN1 AUTS2 BACH2 BARD1 BCL11A CA8 CAMK4 CAPN3 CAPSL CCDC167 CD163 CD2AP CD33 CD86 CDH1 CMTM8 CR2 CRIM1 CXCL12 CYP4F2 DAB2 DCN DIPK1A DNAJC6 DNMT3A DTWD1 EBF1 ELOVL6 EPHA4 ERG FAM13A FAM3C FOXO1 FRMD4A FTH1 FUT8 GDAP1 GLT1D1 GPM6A HOMER1 IDS IFNLR1 IGF2BP3 IGLL1 IKZF2 INHBA IRF4 IRS1 ITGA9 JAZF1 KCNH2 KIAA0040 KIF1B LEF1 LEPR LITAF LTBP1 MACROD2 MAD2L1 MAF MCTP2 MFHAS1 MINPP1 MOB3B MPPED2 NAF1 NCOA3 NFIA NFIX NR3C2 PADI4 PAPSS2 PARP1 PAWR PAX5 PBX1 PCDH9 PDE4D PECR PHACTR1 PIWIL4 PLEKHG1 PLRG1 POLR1F PPIF PRICKLE1 PRKCE PRNP PTPRD PTPRK QKI RAPGEF5 RASGRP1 RGL1 ROPN1L RORA SBNO1 SCHIP1 SETBP1 SH3BP5 SIPA1L1 SLC22A23 SLC2A1 SLC30A1 SORT1 SOX4 SOX6 SPIB SPTA1 SPTBN1 SSBP2 STAT4 STK39 SYNE1 TAFA2 TCF4 TCL1A TFDP2 TFR2 TFRC TMTC1 TNFRSF21 TRIM10 TTC7A TTN UBE3A VAMP3 VEGFA WRN ZBTB10 ZHX2 ZNF516 ZNF577 ZNF827
Column: 1471-2164-14-547-S1.xls-Table_S4_-_GWAS-Unnamed_6

Genes (105): ABCC4 ANK1 APOC1 ARHGAP24 ARID5B ATP1B1 ATP8B1 ATXN1 AUTS2 BACH2 BARD1 BCL11A CAMK4 CAPN3 CAPSL CCDC167 CD2AP CD33 CD86 CDH1 CMTM8 CR2 CRIM1 CYP4F2 DAB2 DIPK1A DMTF1 DNAJC6 DNMT3A ELOVL6 ERAP2 ERG FAM13A FAM3C FRMD4A FUT8 GPM6A GPR65 HEMGN HLA-DQB2 HOMER1 IDS IGF2BP3 IGLL1 IRF4 ITGA9 JAZF1 KCNH2 KIF1B LEPR LTBP1 MACROD2 MCTP2 MFHAS1 MPPED2 NAB1 NCOA3 NFIA NR3C2 PADI4 PADI6 PAPSS2 PARP1 PAWR PAX5 PBX1 PCDH9 PDE4D PER3 PHACTR1 PIWIL4 PRKCE PRNP PSRC1 PTPRD RASGRP1 RGL1 RORA SBNO1 SCHIP1 SETBP1 SIPA1L1 SLC22A23 SOX6 SPIB SPTA1 SPTBN1 STAT4 STK39 SYNE1 TCF4 TCL1A TFR2 TFRC TNFRSF21 TNFSF15 TOMM40 TRIM10 TTC7A TTN WRN ZFP90 ZNF516 ZNF577 ZNF827
Column: 1471-2164-14-547-S1.xls-Table_S4_-_GWAS-Unnamed_7

Genes (556): AARS1 ABCC6 ABHD11 ACACA ACADL ACAN ACD ACP6 ADA2 ADAM15 ADAP1 ADRA2C ALDH3A2 ALG8 ANGPT2 ANKRD49 AOAH AP1G2 AP2A2 AP3B1 APOA4 ARHGAP45 ARSA ART4 ASAH1 ATN1 ATOH1 ATP13A3 ATP4A BACE2 BAIAP2 BCL2 BET1 BHMT2 BIK BRF1 BRPF1 BTAF1 BTNL2 C11orf24 C1QL1 C9 CA8 CABP1 CAMK1D CAMP CARS1 CASP6 CCDC85B CCS CD163 CD38 CD7 CD82 CD84 CDC16 CDC27 CDC42SE1 CDC5L CDIP1 CDK2 CDK5RAP2 CDK9 CDKN1C CDR2 CEACAM1 CEACAM5 CEND1 CFDP1 CFLAR CHAF1A CHCHD7 CHIC2 CHPF2 CHST3 CHTOP CIAO3 CLASRP CLC CLDN3 CLIP2 CMTR1 CNKSR1 CNN1 CNOT3 CNTFR COL13A1 COL6A1 COMMD4 COQ8B CRHR1 CRLF1 CROCC CRYBB1 CRYGA CSF2RA CSPP1 CTDSPL CTTN CUL2 CYB561 CYFIP2 CYLC1 DAZAP2 DCAF7 DDX28 DDX41 DEFA6 DENND4C DFFB DGCR8 DHX32 DIAPH2 DNAJB12 DNM2 DOCK6 DPYSL4 DR1 DRC3 DTNB DUSP11 DUSP7 DYNLRB1 DYRK1B EBP ECD ECE1 EDA EHD3 EHMT2 ELOVL5 EMX2 ENGASE EPAS1 EPB41L4A EPHB3 EPN1 EPS8L1 ESD ETV1 EVX1 EXOC5 EXTL3 EZR FAABTP FADS3 FAF2 FAM20B FBXL12 FBXL18 FBXO2 FBXO42 FEZ2 FH FKBP1A FKBP8 FLT3LG FNDC3A FOXA2 FOXD1 FOXN1 FOXO3 FPGS FRMD4A FTSJ3 FUT7 FZD1 FZD6 FZD8 GAK GAS2L1 GGNBP2 GIGYF2 GIT1 GLI2 GLI3 GMEB2 GMNN GMPPA GNAS GNLY GOLGA1 GOLGA3 GOLGB1 GPR137 GPR27 GPR39 GRIK3 GRK6 GSK3A GSR HAP1 HAPLN1 HAUS4 HBZ HDAC6 HDGFL3 HIC2 HLF HPF1 HS3ST1 HSPA6 HSPA8 HSPB2 HTR1D HTRA2 HYI IBA57 ICA1 ICAM1 ICMT IFFO1 IFIT3 IGFLR1 IGL IL2 IL33 IMMP2L INF2 ING1 INO80D INPP5F INTS6 IRF1 IRF2BP1 IRF5 ITGA3 ITGB8 ITGBL1 ITIH4 ITPR3 IVD JAK3 JMJD6 JRKL KAT5 KCNH6 KCTD13 KCTD17 KDM4C KDM6A KDM7A KHSRP KIAA0319L KIF2A KLF15 KMT2A KPNA2 KRT16 KRT18 LIG3 LIMK2 LMNA LPCAT3 LPCAT4 LRIG2 LRP2BP LRP3 LRRC32 LRRC42 LSM12 LSS LY6H MACIR MAOA MAP1A MAP3K5 MAPK8IP2 MAPK8IP3 MAPKAPK2 MARCHF6 MARK4 MATK MBD3 MCF2L MDC1 MED13L MED18 MED22 MEX3D MFN1 MIA MIA3 MICALL2 MKLN1 MLXIP MMP11 MRNIP MRPS12 MRPS18C MTFR1 MTHFR MTMR12 MTTP MUC5AC MZF1 N4BP1 N4BP2L1 NAA35 NAA40 NAV2 NBN NCAPH2 NCOR2 NFATC3 NFYB NGB NGDN NGFR NHP2 NIPAL3 NKG7 NME6 NME7 NOP16 NOTCH3 NOVA2 NPAP1 NPAS2 NPBWR2 NPEPL1 NPM3 NPR1 NRF1 NRG1 NSMCE4A NSUN5 NSUN6 NUDT7 NUSAP1 ORAI3 OXLD1 PAGE1 PAICS PAK2 PAN2 PAOX PAPSS2 PATJ PCDHA5 PCNX1 PCSK5 PDE4DIP PDE6A PDSS2 PDXK PEX16 PEX6 PF4 PHF1 PHF10 PHF7 PHLDA2 PIERCE1 PLEKHA1 PLEKHM1 POLRMT POMT1 POU3F3 POU4F3 POU6F1 PPFIA1 PPIH PPM1D PPP3CB PRDM8 PREP PRICKLE3 PRKACA PRKCG PROC PRSS22 PSMA2 PSPH PTCH1 PTCRA PTDSS2 PTGDR PTGER3 PTPN2 RAB11B RAB5C RABGAP1 RABGGTB RAD1 RAD51C RAD54L RALB RANGRF REPS2 RETREG2 RFX2 RHOF RIF1 RIN3 RNF121 RNF25 RNF38 ROBO4 RPGRIP1 RPL10L RPS10 RPS6KA1 RPS6KB2 RTL10 RUSC2 RYK S1PR2 SAP30 SARDH SASH3 SBNO1 SBNO2 SC5D SCAPER SCIN SCNM1 SDF2 SEMA3F SEMA4D SEMA6B SERPINA2 SESN1 SETD1B SETX SEZ6L SF3A2 SF3B3 SGSM3 SHOX2 SIAH1 SIGMAR1 SIRPA SLC15A3 SLC18A2 SLC25A23 SLC28A2 SLC31A2 SLC34A1 SLC35F2 SLC44A4 SLC4A4 SLC66A3 SLC6A2 SLC7A1 SLC7A4 SLCO3A1 SLIT1 SMAD4 SMARCA4 SMARCC2 SMC6 SMG9 SNPH SNRPA1 SNX27 SNX4 SOCS3 SORL1 SOX13 SPAG16 SPDEF SPHK2 SPIDR SPRYD7 SPTLC1 SREBF2 SRF SRRT SRSF10 SRSF8 SSBP2 STIM1 STK10 STK38L STN1 STUM STXBP5L SUB1 SYNCRIP TACR1 TADA2A TAF15 TAF6L TAOK2 TBC1D22A TBP TBXA2R TCF20 TCF21 TCF3 TELO2 TEX11 TFEB THOP1 TLL2 TLR3 TM9SF4 TMEM140 TMEM212 TMEM259 TMPRSS6 TNFSF13 TNNT2 TNPO2 TOP3A TOP3B TP53BP2 TRA TRA2B TRIM10 TRIM14 TRIM15 TRIM24 TRIM26 TRIM37 TRPV4 TSPAN9 TSR2 TTC23 TTC31 TXNRD2 UBAP2L UBE2D2 UBE2L3 UCK2 UPK3A USE1 UTP25 VAMP5 VGLL1 VIPAS39 VPS11 WDR59 WDR70 WDTC1 WIF1 XK XPA XRCC1 ZBTB16 ZFP36L2 ZHX3 ZMYM3 ZNF14 ZNF214 ZNF217 ZNF267 ZNF473 ZNF586 ZNF665 ZNF675 ZNF7 ZNF710 ZNF839 ZPR1
Column: 1471-2164-14-547-S1.xls-Table_S7_-_Tissue_Overlap-Unnamed_1

Genes (1262): ABCA2 ABCC10 ABCF2 ABCG1 ABHD13 ABHD6 ACAA2 ACACB ACADSB ACP6 ACVR1 ACVR1C ADAMTS1 ADAMTS17 ADCK2 ADD1 ADD3 ADGRG3 ADHFE1 ADIG AFF4 AFG3L2 AGFG2 AGPAT1 AHSP AIM2 AK2 AK5 AKAP10 AKAP12 AKAP17A AKIRIN1 AKIRIN2 AKR1C2 AKR1C3 ALDH3A2 ALG13 ALKBH5 AMIGO1 AMIGO2 ANGPT1 ANKH ANKRD10 ANKRD22 ANKRD6 ANO5 ANOS1 AP1S1 AP1S3 AP4M1 APBB2 APOBEC3B APPL2 ARAP2 ARF1 ARGLU1 ARHGAP21 ARHGAP22 ARHGAP23 ARHGAP42 ARHGAP5 ARHGEF10L ARID1B ARID5B ARL2BP ARMH1 ASAP3 ASB7 ASF1A ASMTL ASPHD2 ASPM ATG2B ATG4B ATP11B ATP6V1G1 ATXN1 B3GNT5 BACE2 BANK1 BCAR3 BCL11A BCL2A1 BCL2L11 BDNF BEST1 BEX5 BHLHE40 BHLHE41 BICRA BIRC5 BIVM BMPR1A BRD7 BRME1 BRWD1 BTN1A1 BTN2A2 BUB1 BUB3 C11orf21 C17orf67 C2CD3 C2CD4B C2orf80 C3orf70 C4orf46 C5orf15 C6orf62 CALD1 CALU CAMK2D CAMK2N1 CAMTA1 CAPRIN1 CARD8 CATSPER2 CAV2 CBX7 CC2D1B CCAR2 CCDC136 CCDC183 CCDC184 CCDC50 CCDC92 CCL20 CCL28 CCL5 CCL8 CCNB1 CCND2 CCNG2 CCNI CCP110 CCR3 CCSAP CD164 CD180 CD1C CD2 CD2BP2 CD37 CD38 CD79A CD79B CD80 CD83 CD84 CDAN1 CDC14B CDC25A CDC42 CDC42BPA CDC50B CDCA7 CDH26 CDK1 CDK16 CDK5RAP2 CDKL3 CDKN2B CDKN3 CDRT4 CENPN CEP152 CEP19 CEP192 CEP250 CEP41 CEP68 CEP70 CEP72 CERS5 CERS6 CES1 CFH CGGBP1 CHAC2 CHD2 CHD3 CHI3L2 CHKB CHMP1B CHURC1 CIAO1 CIITA CIPC CKS2 CLC CLIC4 CLIC5 CLMN CLMP CLN8 CLPTM1L CLTB CMPK2 CNIH3 CNOT1 CNOT9 CNTNAP1 COA1 COL6A1 COL9A2 COLQ COQ8B CPA3 CPAP CPQ CR1 CREB1 CREM CRLS1 CROCC CRTAP CSF1 CSH2 CSNK1A1 CSTF2 CTC1 CTH CTPS1 CTSK CWC27 CXCL5 CXorf38 CYB561 CYB5D2 CYBRD1 CYP24A1 CYP27B1 CYP2D6 CYP2E1 CYP4V2 CYSLTR1 CYTH2 DAPP1 DBN1 DCBLD1 DCUN1D1 DCUN1D5 DDA1 DDB2 DDR2 DDX19B DDX3X DDX50 DENND2C DENND5B DEPDC1 DERL1 DFFA DGKG DHRS12 DHRS9 DICER1 DIP2B DIP2C DIPK1A DLEC1 DLG3 DMD DNAAF1 DNAH1 DNAH11 DNAH6 DNAJA1 DNAJA4 DNAJB9 DNAJC10 DNAJC6 DNHD1 DNM2 DNMT3A DOCK1 DOCK3 DOCK4 DOP1B DPEP3 DPF3 DPH2 DPP4 DRAM1 DRAP1 DRC2 DRC9 DSC2 DSTN DTNB DTWD1 DYNC2H1 DYNC2LI1 DYNLL1 DYNLRB1 E2F7 EAF2 EBF1 ECHDC2 ECRG4 ECSCR ECT2 EDN1 EEF1AKMT3 EFCAB14 EGLN3 EGR2 ELAC2 ELAVL1 ELF2 ELL2 ELOVL6 EML4 EML6 EMSY ENGASE ENO2 ENPP3 ENSA EOGT EPAS1 EPB41L5 ERAP1 ERBB2 ERF ERLIN2 ERMAP ERN1 ERO1B ERP27 ERRFI1 ERVH48-1 EVA1C EVC EXOC3 EXOC6B F2R F2RL1 FADS1 FAM111B FAM117B FAM120AOS FAM169A FAM177A1 FAM20A FAM219B FAM234B FAM241B FANCB FANCI FBXL16 FBXL17 FBXO28 FBXO3 FBXO32 FCER1A FCGR2C FCHSD1 FCHSD2 FCRL2 FECH FEN1 FERRY3 FEZ1 FGD3 FGF11 FGF9 FGFBP3 FGFR1 FHL1 FKBP11 FKBP4 FLT1 FNIP1 FOSL2 FOXRED1 FRMD4A FRMD4B FRY FRYL FSTL1 FUT8 G2E3 G3BP1 GAB1 GABARAPL1 GALNT4 GANC GAP43 GARNL3 GAS2 GATA2 GATA3 GATD3 GBP1 GBP5 GCLM GCSAML GEN1 GFM2 GGA2 GGCX GGT7 GINS1 GIPC3 GK5 GLIS3 GLOD5 GLS GLT8D2 GNAS GNG3 GOLGA1 GOLGA2 GOLGA8A GOPC GOSR1 GP5 GPANK1 GPC3 GPHN GPR18 GPR68 GPR82 GRM2 GSTT1 GTF2I GUCD1 GYPB H1-10 H2AC25 H2AJ H2AZ2 H3C11 H3C6 H6PD HABP4 HACD3 HAS3 HDAC2 HDC HDGFL3 HEATR5A HELLS HEMK2 HERC4 HEXIM2 HFE HIPK1 HLA-DPA1 HLA-DQA1 HLF HMGB3 HMGCS1 HMHB1 HMMR HNRNPA0 HOPX HOXA10 HPCAL4 HPS1 HPSE HRK HSBP1 HSBP1L1 HSPB7 HSPH1 HTATIP2 HUWE1 HYCC1 HYI HYPK ID3 IDH2 IFFO2 IFIT2 IFITM3 IFNAR2 IFNLR1 IFT52 IFT57 IGF2BP3 IGL IKBKE IL10RA IL11RA IL18R1 IL18RAP IL1B IL1RN IL23R IL31RA IL4 IL5RA IL6 IL6ST IL7 INF2 ING5 INPP1 INPP4B INPP5K INTS4 IP6K1 IPO11 IPO9 IRGM ISG15 ISM1 ISOC2 ITFG1 ITGA2 ITGA4 ITGB3 ITGB8 ITIH2 ITK ITPR3 IVD JADE3 JAKMIP2 JPT1 JRK JUN KANK1 KBTBD8 KCNAB2 KCNC3 KCNMB4 KDM4B KDM5A KDM7A KIAA0040 KIF20B KIF21A KIF26A KIF5C KIFC3 KIR2DL1 KIR2DL2 KIR2DL5A KIR2DS5 KISS1R KIT KLF10 KLF16 KLF17 KLF4 KLF5 KLHDC1 KLHL10 KLHL14 KLHL21 KLHL29 KLHL6 KLHL8 KLK1 KLKB1 KLRB1 KLRF1 KMO KMT5A KNOP1 KRT3 KRT5 KSR1 KXD1 L3MBTL1 L3MBTL4 LAMC3 LAP3 LARP4 LAT2 LILRA5 LIMS2 LIN52 LIN9 LMCD1 LMLN LONP2 LONRF2 LONRF3 LRP11 LRPPRC LRRC37A3 LSM12 LSM2 LSM4 LSR LTAP1 LY6G5C LYAR LYRM7 MAF MAGI2 MAGIX MAN1A1 MAN1A2 MAN1B1 MAN2A2 MANEA MANF MAP1LC3A MAP1LC3B MAP2K5 MAP3K12 MAPK1 MARCKS MAT2B MATR3 MAVS MB21D2 MBD1 MBNL1 MBTPS2 MC1R MCAM MCF2L MCFD2 MCM10 MCM6 MCM9 MCOLN3 MCPH1 MDFIC ME1 MED15 MED19 MEF2C MEGF6 MEI1 MET METTL15 METTL8 MFAP3L MFSD8 MIA2 MICAL2 MICAL3 MID1 MID1IP1 MIEF1 MIER3 MINDY1 MKI67 MKNK2 MLPH MMP1 MMP28 MOB1A MOSMO MPHOSPH6 MRPL20 MRPL23 MRPL28 MRPL42 MRPL44 MRPL54 MRPS17 MRPS23 MRTFA MS4A1 MS4A2 MS4A3 MSMO1 MST1 MTFR2 MTHFD1 MTHFD1L MTMR7 MTR MUC1 MUC5AC MYADM MYBL1 MYBL2 MYCL MYEOV MYH11 MYL5 MYNN MYO15B MYO6 MYO9B NAA15 NAALADL1 NADSYN1 NAP1L2 NAP1L3 NAV1 NBL1 NBN NBR1 NCKAP1 NCOA3 NCOA5 NCR1 NDE1 NDFIP2 NDRG2 NDUFB8 NECTIN3 NEFL NEO1 NEXMIF NF1 NF2 NFATC1 NFE2L2 NFIA NFIC NFKBIZ NLRP1 NME8 NOL4L NOP16 NPEPL1 NPHP4 NPM3 NR3C2 NRAS NREP NRG4 NSG1 NSMF NTMT1 NTN4 NUAK1 NUMA1 NUP133 NUP153 NUP62CL NUSAP1 NXPE3 OAS2 OCIAD1 OFD1 OGFOD3 OSBPL1A OTUD7B P2RX5 P2RY12 P2RY4 PABIR2 PABPC1L PADI4 PAM PAPOLG PARP8 PARP9 PATJ PAWR PCM1 PCMTD1 PCNX1 PCNX2 PDCD5 PDE5A PDE6B PDE6D PDE8A PDGFB PDGFD PDIA3 PDZD4 PEBP1 PER1 PERP PEX13 PHF1 PHF12 PHF20L1 PHLDA1 PHLDB2 PICALM PIGR PIP5K1B PIPOX PKLR PLAAT1 PLCB2 PLCG1 PLD1 PLEKHA2 PLEKHB1 PLEKHH2 PLPP5 PLXDC1 PLXND1 PMAIP1 PMP22 PMPCB PNRC2 POFUT2 POLD4 POLE2 POLH POLR2E POLR3D POLR3K POMGNT2 POU2AF1 POU2F2 POU3F2 POU6F1 PP2D1 PPIB PPIE PPIL2 PPIP5K1 PPM1H PPP1R26 PPP1R36 PPP1R3B PPP2R1B PPP2R2B PPP2R5D PQBP1 PRDM1 PRDX3 PRF1 PRICKLE1 PRKCE PRMT1 PRMT2 PRNP PROCA1 PRR3 PRRT1 PRSS16 PRSS35 PSMB2 PSME3 PSMG4 PTCD3 PTCH1 PTGDR2 PTGER2 PTGFRN PTK6 PTPN4 PTPRA PTPRK PTPRO PTTG1IP PURA PUS7L PVALB PXMP4 PZP QTGAL RAB11B RAB11FIP4 RAB15 RAB27B RAB30 RAB3GAP1 RAB3GAP2 RAB3IP RAB43 RAB5A RAB6B RAB7A RAB8B RABGAP1L RAC2 RAD9B RADX RAI2 RALGPS1 RANBP1 RANBP2 RAP2A RASGEF1A RASGEF1B RASGRF2 RASSF1 RBL1 RBM26 RBM33 RBM41 RBMS3 RCHY1 REEP3 RERE REV3L RFPL2 RGS9 RHEBL1 RHEX RHOBTB3 RHOJ RIC3 RIMKLB RLN2 RMI2 RNF11 RNF130 RNF157 RNF214 RNGTT ROBO1 ROR1 RORA RORC RPAIN RPAP1 RPL14 RPL31 RSAD2 RSRP1 RTL6 RTN4IP1 RUFY3 RUNX2 RUSF1 SAMD12 SAMD3 SAMD9 SAMD9L SAR1B SC5D SCAMP4 SCAP SCD SCD5 SCG5 SCO1 SCTR SDC1 SEC24A SEC31B SEC61A2 SEMA5A SEMA5B SENP5 SEPTIN8 SESN1 SESTD1 SETBP1 SETD9 SFT2D1 SFT2D3 SFTPB SFXN1 SFXN3 SGMS2 SGO2 SGSH SGSM1 SH2D1B SH2D2A SH3YL1 SHMT2 SHTN1 SIGMAR1 SIPA1L3 SLC11A2 SLC15A2 SLC23A3 SLC25A11 SLC25A27 SLC25A40 SLC25A53 SLC26A11 SLC26A7 SLC27A2 SLC30A7 SLC35B4 SLC35E1 SLC39A13 SLC43A1 SLC45A3 SLC46A1 SLC4A1 SLC4A4 SLC5A1 SLC5A3 SLC7A11 SLC9A5 SLC9A8 SLCO5A1 SLFN13 SMAD5 SMARCB1 SMC4 SMC6 SMG7 SMIM3 SNAP29 SNF8 SNRPB SNX19 SNX21 SNX29 SNX5 SNX9 SOD2 SOX13 SOX4 SOX6 SP100 SP110 SPACA6 SPART SPATA20 SPATS2 SPCS3 SPMIP8 SPOCD1 SPOCK2 SPON1 SPRY1 SPSB1 SPTA1 SQLE SREBF1 SRR SRRT SS18 SSX2IP SSX3 ST7 STAM STAMBP STAP1 STAT2 STAT4 STIL STIP1 STK11 STK26 STK33 STN1 STOM STRADA STRN3 STT3B SUCLG2 SUN2 SUSD4 SVIP SWAP70 SYCP2L SYCP3 SYNC SYNE2 SYNE3 SYTL3 TAF9B TANC2 TAS2R1 TAS2R41 TBC1D1 TBC1D9 TBC1D9B TCAF1 TCEA3 TCEAL3 TCEAL4 TCF4 TCHP TDRD12 TES TGFA TGFBR3 TGS1 THAP10 THRB TIA1 TIE1 TIFA TIGD3 TIPARP TJP3 TLCD2 TLCD3A TLE2 TLK1 TLL2 TLR10 TLR3 TM7SF2 TMCC1 TMED8 TMEM129 TMEM132E TMEM143 TMEM156 TMEM164 TMEM170A TMEM200A TMEM230 TMEM25 TMEM273 TMEM38A TMEM60 TMEM63A TMPO TMTC2 TMX4 TNFRSF11A TNFRSF13B TNFRSF17 TNFSF14 TNFSF8 TOB2 TOMM70 TOR1AIP1 TPM3 TPR TRA2B TRAF1 TRIB1 TRIB2 TRIM2 TRIM37 TRIM46 TRIM51 TRIM59 TRIM7 TRIM73 TRIP6 TRMT6 TRMT9B TROAP TRPC1 TRPM6 TSC2 TSC22D2 TSEN54 TSHZ2 TSLIG2 TSPAN10 TSPAN18 TSPAN2 TSPAN32 TSPAN5 TSPOAP1 TSPYL5 TSSK4 TTC12 TTC21A TTC39C TTC7A TTC9B TTC9C TTLL3 TUB TUBB TUFT1 TUG1 TXNRD3 UBE2H UBE2I UBE2J1 UBE2L6 UBE2T UBE2W UBR2 UBXN10 UPP1 UQCC1 UQCC2 USP13 USP37 USP6NL UTP11 UTY VAMP1 VASH1 VASN VAT1 VCP VEGFC VEPH1 VGLL4 VILL VPREB3 VSIG1 VSIG10 WAC WDR33 WDR7 WDR73 WDR86 WDR91 WHRN WLS WNT10B WRAP73 WWC1 WWC2 XAF1 XPNPEP1 XTBD1 YBEY YIPF4 YIPF6 YPEL2 YWHAH ZBED2 ZBED4 ZBTB11 ZBTB21 ZBTB25 ZBTB43 ZC3H11A ZC3H6 ZCCHC7 ZDHHC11 ZDHHC17 ZDHHC18 ZDHHC19 ZDHHC21 ZDHHC3 ZFAND3 ZFP90 ZFYVE28 ZFYVE9 ZKSCAN5 ZNF180 ZNF251 ZNF254 ZNF280D ZNF281 ZNF319 ZNF337 ZNF345 ZNF365 ZNF382 ZNF397 ZNF438 ZNF440 ZNF442 ZNF449 ZNF491 ZNF493 ZNF546 ZNF554 ZNF559 ZNF564 ZNF599 ZNF618 ZNF630 ZNF639 ZNF658 ZNF662 ZNF703 ZNF76 ZNF763 ZNF786 ZNF789 ZNF8 ZNF839 ZNF846 ZNF92 ZNHIT1 ZSCAN12 ZSCAN18 ZSWIM5 ZZEF1
Column: 1471-2164-14-547-S1.xls-Table_S7_-_Tissue_Overlap-Unnamed_2

Genes (988): AARS1 ABCA8 ABCB9 ABCC11 ABCG1 ABHD1 ABHD17C ABI1 ABTB2 ACACB ACBD7 ACD ACTG1 ACTL6B ACVR2A ACY3 ADAM22 ADAM9 ADARB2 ADGRG5 AFF4 AGA AGBL5 AGMAT AHR AIF1L AIRE AK1 AK8 AKAP12 AKR1C2 AKR1D1 AKT1S1 ALB ALCAM ALDH5A1 ALDH7A1 ALKBH5 ALPP ALYREF AMER2 ANAPC5 ANGPTL2 ANKRD30B ANLN ANO2 AP3B1 APPL1 AQP6 ARFRP1 ARHGAP22 ARID4B ARIH1 ARL15 ARMCX3 ARPC1A ARSA AS3MT ASB8 ASIC4 ASNSD1 ASPA ASPSCR1 ASTN2 ATAD2 ATG10 ATG12 ATP10B ATP2C1 ATP5IF1 ATP6V1A ATP6V1D ATP6V1H ATP9B ATR AUTS2 AVL9 B3GLCT BAALC BACE1 BAG4 BAMBI BBX BCAS2 BCL10 BCL7B BCL9L BEST1 BEX1 BIN3 BIRC3 BLZF1 BMP8B BRAT1 BRD9 BTBD16 C10orf90 C18orf54 C1GALT1 C1orf116 C1orf198 C1orf53 C8orf33 C9orf72 CA14 CA2 CALHM4 CALN1 CAMK2N2 CAPN3 CASK CASP10 CATSPER2 CBFA2T3 CBR1 CCAR1 CCBE1 CCDC107 CCDC120 CCDC190 CCDC28B CCDC77 CCL8 CCNE2 CD300LG CD5 CD55 CD9 CDAN1 CDC14A CDC37 CDC42EP1 CDH2 CDH23 CDH7 CDK11A CENPE CEP85 CEP85L CERS2 CFAP410 CFAP418 CFAP74 CHD1L CLCC1 CLDN11 CLDND1 CLEC3B CLN6 CLOCK CLTA CMIP CMKLR2 CMTM5 CNKSR3 CNOT6 CNOT8 CNP CNTN2 CNTNAP5 COL4A5 COLQ COMMD10 COQ8B CPLANE1 CPLX3 CRCP CREB1 CREB5 CRMP1 CSF2RA CSNK1A1L CSNK1E CSTF3 CT55 CTDSPL2 CTSV CYB5D1 CYB5R2 CYP20A1 CYP26A1 CYP2S1 DAAM2 DACT1 DAPK2 DAPP1 DAZ4 DBN1 DBNDD2 DBX2 DCAF4 DCLRE1C DCUN1D4 DCUN1D5 DCX DDB1 DDX1 DDX19B DDX51 DEFB131A DENND2A DENND4C DENR DEPTOR DHRS12 DHX40 DIABLO DIP2A DIPK1C DMAC1 DMC1 DMD DMKN DMPK DMWD DNAH17 DNAJC28 DNM1L DNM2 DOCK10 DOCK6 DOK7 DOP1B DRAM1 DSEL DSTN DTWD1 DTWD2 DUSP11 DUSP14 DUSP16 DUSP2 DYNC1LI1 DYNLL1 DYNLT4 DYSF EBNA1BP2 EDC4 EDNRA EEF2KMT EFHD1 EFNA1 EFS EHD3 EID2 EIF2AK4 EIF4H ELMO1 ELOVL1 EMID1 EML3 ENDOD1 ENOX2 ENPP1 ENPP2 ENPP6 ENTPD6 EPGN EPHB2 ERBB3 ERBB4 ERGIC1 ERMN ERMP1 ETF1 ETNK2 EVI2A EVI5 EXOC1 EXOC7 EXOSC1 EXOSC3 F2RL1 FA2H FAAP100 FAAP20 FAM107B FAM124A FAM124B FAM133A FAM13A FAM53B FANCB FARP1 FBH1 FBXO16 FBXO7 FERMT1 FGF11 FHDC1 FKBP14 FKBP15 FKTN FNBP1 FNDC4 FOLH1 FOXC2 FOXD4 FOXK2 FRAS1 FUT8 GAB1 GAB2 GABPA GABRB3 GABRP GAGE12G GAL3ST1 GALNS GALNT3 GAPDH GCC1 GCDH GDAP1L1 GGPS1 GIGYF1 GJB1 GJC1 GJC2 GLDN GLG1 GLTP GLUD2 GNAL GNE GOLGA7 GOLGA8A GORASP2 GPD1 GPER1 GPIHBP1 GPR37 GPR6 GPR62 GPRC5B GPSM1 GRB14 GREM1 GRIN3A GTF2IRD1 GTF3C3 GYG2 GYPE GYS1 GZF1 H3-3B HACD4 HAPLN1 HAUS2 HCN4 HELQ HEY1 HMG20A HMGB3 HNRNPUL1 HOMER3 HOXB6 HOXD1 HPCAL1 HPN HPRT1 HS3ST4 HSD17B7 HSPA2 HTR4 HUS1B HYDIN HYPK ICA1 ICA1L ICOSLG IDE IDS IFT38 IGF1 IGSF1 IKBKG IL10 IL16 IL17RD IL18 IL21R IL27RA IL32 IL9 INIP INKA2 INTS4 IPO5 ISYNA1 ITGAX ITPA JAKMIP2 JAM3 JPH1 KBTBD3 KBTBD6 KCNA1 KCNA4 KCNC2 KCND2 KCNH6 KCNIP1 KCNJ10 KCNJ5 KCNK2 KDELR1 KIAA0825 KIF13B KIF1B KIF5A KIFBP KIR2DL4 KLHL32 KLHL4 KLHL7 KLHL8 KLK6 KMT2C KRT9 KRTAP9-4 KRTCAP3 KSR2 LAMA1 LAMP2 LARP6 LAYN LDLRAP1 LEP LFNG LGMN LILRB1 LILRB3 LIMK2 LIN7A LINGO4 LIPA LLGL1 LPAR1 LPAR4 LRRC1 LRRN1 LSS LUC7L2 LZIC MAEA MAG MAGEA4 MAGED2 MAGEL2 MAL MAML1 MAN1A1 MAP2K1 MAP4K4 MAP6 MAP7 MAP7D2 MAPKAP1 MARCKSL1 MASP1 MASTL MATK MAZ MBD3 MBD4 MBP MCM3 MCM8 MCMBP MCMDC2 MDGA1 MDN1 MED10 MED22 MED24 MED25 MED27 MED7 METTL18 MGAT4C MICALL2 MID1IP1 MMAB MMP24 MOB3B MOBP MOG MPIG6B MPZL2 MRFAP1L1 MRGBP MRPL10 MRPL20 MRPL43 MRPL44 MRPL48 MRPL57 MRPS16 MRRF MSL2 MTFMT MTFP1 MTMR14 MTMR3 MUC6 MVB12B MX2 MYL9 MYO16 MYO18A MYO1C MYOM1 MYOT MYRF N4BP2 NAPA NARS2 NBPF20 NBPF9 NCAPD3 NDST4 NDUFB4 NECAB1 NENF NEO1 NGB NIN NINJ2 NIPSNAP3A NKAIN1 NKAIN3 NKX2-2 NKX6-2 NLGN4Y NLRP8 NME1-NME2 NME2 NNAT NOMO2 NOP14 NOS1AP NOTCH1 NPC1 NPTX1 NPY NSF NSMF NUBP1 NUBPL NUCKS1 NUMA1 NUP188 NUTM2A NXNL1 NYAP1 OCIAD1 ODAD4 ODF2 OLFM4 OLIG2 OPALIN OPRM1 OR1J1 OR2A42 ORC6 OSBPL8 OSGEPL1 OXGR1 P2RY11 PACRG PAG1 PANK2 PARP6 PAX6 PBRM1 PBX2 PBX4 PCBD2 PCDH11Y PCDH17 PCDH18 PCDHA5 PCDHB9 PCGF1 PCGF2 PCNA PDCD4 PDCL3 PDE4C PDE6G PDE9A PDLIM5 PDSS2 PEMT PEX6 PGAM4 PGAP3 PHF3 PHKA2 PHKG2 PHLPP1 PHYHD1 PIGK PIGN PIGS PIGU PIGX PIP4K2A PIP4K2B PLA2G2D PLAAT1 PLAAT3 PLD5 PLEKHA2 PLEKHA7 PLEKHB1 PLEKHG3 PLEKHH1 PLEKHN1 PLIN4 PLIN5 PLLP PLP1 PLPP2 PLSCR2 PML PMP22 PNPT1 PODXL POFUT1 POLM POLR1F POLR1H POLR2K PORCN PPA2 PPFIBP1 PPFIBP2 PPHLN1 PPM1M PPP1R12C PPP1R13B PPP1R14A PPP1R16A PPP1R26 PPP2R2D PPP2R3A PPP6R2 PRMT2 PRPF40A PRRG1 PRRT2 PRUNE2 PRXL2A PSD3 PSMC1 PSMD12 PSME3 PSMG1 PSTK PTCD2 PTGR1 PTGR2 PTH1R PTH2R PTP4A2 PTPDC1 PTPN20 PTRH2 PURG PXMP4 PYGM QDPR R3HDM1 RAB5C RABL2B RAD18 RAD51 RANBP3 RAPH1 RARA RASGRP3 RASSF2 RAX2 RBBP4 RBP7 RCAN2 RCC1L RCSD1 RDH14 REPS2 RFC1 RFX6 RGS13 RHBDL2 RIPK3 RMP64 RNASE1 RNF13 RNF130 RNF152 RNF169 RNF20 RNF212 RNF213 RNH1 ROCK2 RP9 RPA1 RPL39L RPL7L1 RPS6KA3 RPS6KB2 RSBN1 RSPH10B RTKN RTN2 RTP4 RYR2 S100A1 S100PBP SALL3 SAMD10 SCAND1 SCD SCO1 SDAD1 SEC22C SEC23A SEC24D SEH1L SEMA3B SEMA4F SEMA5A SERPINB8 SF3A1 SFMBT2 SFR1 SFRP1 SFXN4 SGCB SH3RF3 SHARPIN SHCBP1 SHISA4 SHROOM1 SIAH2 SIGLEC16 SIRT2 SIX3 SLAIN1 SLC14A2 SLC16A12 SLC17A6 SLC18B1 SLC25A19 SLC25A26 SLC25A40 SLC25A51 SLC27A3 SLC2A11 SLC31A2 SLC35D4 SLC35E1 SLC35H1 SLC36A1 SLC44A1 SLC44A4 SLC45A3 SLC4A5 SLC5A8 SLC6A15 SLC9A6 SLCO3A1 SLITRK4 SLU7 SLX4IP SMS SNAPC1 SNAPIN SNCAIP SNRNP200 SNRNP40 SNURF SNX31 SNX32 SNX6 SNX7 SOHLH2 SOWAHC SOX10 SOX11 SOX8 SPA17 SPATS1 SPATS2 SPN SPNS1 SPTBN1 SPTLC1 SRARP SREBF1 SSUH2 ST6GALNAC3 STAG2 STK24 STK26 STK31 STK35 STRIP2 STX5 STXBP1 SULT1A1 SUN2 SUPT20H SYAP1 SYNJ1 SYNJ2BP SYT9 TAF1A TAOK1 TBC1D10A TBC1D4 TBC1D9B TBCC TBL1X TCAF1 TCAP TCEAL7 TCFL5 TELO2 TERF1 TEX29 TF TFAP2A TGFA THAP5 THBS2 TIAL1 TIGD2 TIMM23 TJAP1 TMEM108 TMEM125 TMEM140 TMEM144 TMEM185A TMEM185B TMEM217 TMEM242 TMEM243 TMEM267 TMEM97 TMEM98 TMSB10 TMTC4 TNF TNFSF14 TNFSF15 TNNI3 TOP3B TP53RK TPD52L1 TPPP3 TRAF6 TRAK1 TRAPPC6A TRMU TSFM TSNAX TSSC4 TTC23 TTLL11 TTYH2 TULP4 TXNRD2 UBAP2 UBB UBE2E2 UBIAD1 UBQLN2 UBQLN3 UBQLN4 UBXN10 UGT8 ULK2 UNC5B UNC80 UPF3A USP48 USP49 UTS2B UVRAG VAMP3 VANGL2 VAX2 VEZF1 VGLL1 VOPP1 VPS33A VPS37D VPS41 VPS8 VRK1 VWA1 WBP2 WDR20 WDR38 WDR4 WDR45 WDR45B WDR55 WDR7 WDR74 WFDC8 WFS1 WIPF1 WIPF2 WNK1 WWOX XPO5 YIPF1 YME1L1 YWHAH ZBTB16 ZBTB18 ZBTB46 ZBTB48 ZC3H18 ZCCHC24 ZDHHC9 ZFHX3 ZGPAT ZHX2 ZMAT5 ZMYND11 ZNF14 ZNF148 ZNF160 ZNF223 ZNF232 ZNF277 ZNF350 ZNF358 ZNF362 ZNF385D ZNF41 ZNF430 ZNF439 ZNF462 ZNF470 ZNF473 ZNF486 ZNF492 ZNF512B ZNF525 ZNF526 ZNF536 ZNF548 ZNF557 ZNF570 ZNF577 ZNF600 ZNF608 ZNF641 ZNF644 ZNF652 ZNF653 ZNF655 ZNF672 ZNF682 ZNF689 ZNF704 ZNF75A ZNF763 ZNF773 ZNF786 ZNF787 ZNF804A ZNF827 ZNF839 ZNF93 ZNFX1 ZP3 ZRANB1 ZSWIM4 ZYX
Column: 1471-2164-14-547-S1.xls-Table_S7_-_Tissue_Overlap-Unnamed_3

Genes (421): AARS2 ACER3 ACKR3 ACSL3 ACVR2A ADAM11 ADAM23 ADAM29 ADAM8 ADCYAP1R1 ADGRG3 ADGRL2 ADIPOR2 AGR2 AGTRAP AHCYL1 AK8 ALAS2 ALDH18A1 ALDOB ANKRD23 ANPEP APCDD1L APIP AREL1 ARFGEF3 ARHGAP26 ARHGEF2 ASPH ATP10D ATP1B3 ATP2A3 ATP2C2 ATXN7 B3GNT5 BBIP1 BMP1 BRCA2 BRIX1 BTN3A1 C17orf58 C5AR1 C9orf152 CANT1 CARD11 CCNE2 CCNG1 CD180 CD59 CD63 CD99 CDC42EP2 CDK1 CDK12 CDKN1A CDR2 CEBPZ CELF2 CELF4 CEP126 CFAP410 CHI3L1 CHMP1B CHMP7 CHRDL1 CIRSR CLEC2B CLEC2D CLEC5A CLIC4 CMTM2 CMTR1 CNDP2 CNTNAP2 COL13A1 CPSF6 CR1 CROT CSF3R CSNK1D CTXN3 CXCL11 CXCL8 CXCR2 DAXX DDHD1 DDIAS DGAT2 DIAPH2 DMRTC2 DNAJC10 DNAJC15 DNAJC6 DPP8 DPPA4 DPT DPY19L3 DUSP1 EDEM3 EGR1 EHD1 EID2 EIF2S1 EIF5 EML4 EPB41 ERICH1 ERMP1 EWSR1 FAM135A FAM171A1 FAM199X FAM20B FASTKD2 FBLN7 FBN2 FBXO28 FIBCD1 FIGN FN3KRP FOCAD FOXA3 FOXL2 FOXN3 FOXP2 FRMD7 FUS GAD2 GALNT6 GANC GAS7 GBP5 GDAP1 GFER GJA5 GJD3 GNLY GNPNAT1 GNRH1 GNRHR GPBP1 GPC6 GPR160 GPR180 GRAMD1A GREB1 GRIA1 GSDMB GSTT1 GYPC H1-0 HAL HDC HIP1 HLA-C HLA-E HLA-F HNF4G HNRNPA3 HR HSD17B4 HSF2BP ID2 IGF1R IL15 IL1A IL1R2 IL21R ING3 INKA2 INO80C INSR IRF1 ITGAX ITSN2 IWS1 JDP2 JMJD6 JMY JUN JUNB KANSL1L KANSL2 KAT6A KATNBL1 KBTBD6 KBTBD7 KCNH2 KCNJ15 KDM5A KDM7A KIF1B KIR2DL2 KLHL11 KLHL22 KLHL28 KLHL5 KLK4 KMT5B L3MBTL1 LARGE1 LGALS8 LIF LPCAT2 LPL LRP6 LRPAP1 LSMEM1 MAD2L1BP MAOB MAP3K4 MAP9 MAPK1 MARCHF8 MARCKS MATN3 MCL1 MDH1B MED28 MFSD1 MGAT4A MIDN MSTO1 MTF2 MTFR2 MTG2 MTHFR MTO1 MXD1 MYADM MYCBP MYLIP N4BP2 NAA15 NAPEPLD NCF2 NCOA7 NDFIP1 NEFL NFKBID NIBAN1 NLRC5 NPR3 NTNG2 NUFIP1 NXPE3 ODAD4 OGFOD1 OTX2 P2RY12 PABPC5 PADI2 PAFAH1B1 PAICS PAM PAPOLA PATL2 PCDH11Y PCDH9 PCDHGB6 PCGF5 PCNX1 PCNX3 PDE5A PDE7B PDIA5 PECAM1 PELI1 PFDN6 PHC2 PHF8 PIK3C3 PIM1 PIP5K1A PLA1A PLAGL1 PLPP5 POLR3B POPDC1 POPDC3 PPFIA3 PRICKLE1 PRKAA2 PRKAG1 PRKAR1A PRKAR2B PRKCQ PSAP PSMC1 PSMC2 PSMC5 PTCD3 PTGDS PTGR1 PURB PYROXD1 QKI QTRT1 RAB3GAP1 RADX RARA RBFOX3 RBM12B RBPJ RECK REPS2 RHOB RIMKLA RIPK2 RNASE4 RNF135 RNF4 RNH1 ROBO3 ROR1 RPAIN RPRD1A RRAGC RRH RSU1 RTTN S100A10 SAP30L SCARA5 SCN2B SCO2 SCPEP1 SDHC SEC14L1 SEZ6L SFXN3 SH2B3 SH3GLB1 SHROOM1 SIK1 SIK3 SIRAL1 SLC16A6 SLC25A37 SLC2A3 SLC37A2 SLC38A12 SLC41A2 SLC43A1 SLC45A3 SLC4A8 SLC66A1 SLC6A6 SLC7A3 SMU1 SOX30 SPECC1 SPTBN1 SPTBN4 STIM2 STK17A STX11 STX16 STXBP5 STXBP5L SUPT20H SUSD5 SV2C SYNRG SYTL2 TADA2B TAP2 TBC1D8 TBC1D9 TBX1 TCERG1 TFPI TFRC TGFB3 THBS1 TLE3 TLK1 TMC8 TMCC1 TMCC3 TMEM168 TMEM204 TMEM87A TMEM9B TMX4 TNFAIP8 TNFRSF11A TNFRSF1A TOX3 TRA2B TRAPPC10 TRIB1 TRIB2 TRIM24 TRPV6 TSHR TSPAN13 TST TTC17 TTI1 TXNIP U2SURP UBE4B ULK2 VEZT WDFY3 WDR26 WDR77 XIAP XPO6 YAP1 ZC3H13 ZDHHC18 ZFP92 ZFYVE16 ZMPSTE24 ZNF200 ZNF621 ZNF674 ZNF780A ZNF853
Column: 1471-2164-14-547-S1.xls-Table_S7_-_Tissue_Overlap-Unnamed_4

Genes (63): ACP6 ADGRG3 AKAP12 BEST1 CD180 CD38 COL6A1 COQ8B CR1 CSF2RA DIAPH2 DNM2 DOP1B DYNLRB1 EML4 EPAS1 GAB1 GOLGA1 ICA1 IGL IL21R JMJD6 KBTBD6 KDM5A KDM7A KIF1B KLHL8 L3MBTL1 LIMK2 MAN1A1 MAPK1 MARCKS MYADM N4BP2 NPEPL1 P2RY12 PAM PCNX1 PHF1 PLEKHA2 POU6F1 PRICKLE1 PRMT2 PTCD3 PXMP4 RAB5C REPS2 RNF130 ROR1 RPAIN SCD SFXN3 SLC45A3 SLCO3A1 TBC1D9 TGFA TMCC1 TMX4 TNFSF14 TRA2B TRIB1 TRIB2 ZDHHC18
Column: 1471-2164-14-547-S1.xls-Table_S7_-_Tissue_Overlap-Unnamed_6

Paper: PMC3765282
